Paper: PMC5774672
Source: Rummagene, which extracts columns of genes from supplementary tables. Genes are given as human symbols even where the study used another organism, and not in the table's order.

Column: v1.xml-Table_2-Gene
Genes (77): MIF, CXCL1, VEGFA, BDNF, SLC6A4, RELN, ADAM10, IL6, APOE, FGF1, NR3C1, CDK5, APBB1, CNTF, ACHE, SOD2, SORL1, CAV1, NGF, HIF1A, CST3, DLD, BCL2, HTR2A, NEUROD1, FOS, IGF1, NRG1, NOS1, CDK5R1, OLIG2, BCHE, ESR1, SNCA, PSEN2, TNF, NPY, TGFB1, FAS, S100B, APP, IFNG, DKK1, LRRK2, PLCG1, ABCA2, THRA, ADORA2A, CCL2, NOS3, IGF1R, TNFRSF1B, NGFR, TLR4, TET1, CXCL10, CHAT, PRNP, CASP3, PSEN1, GRIN2B, GSK3B, CHRNB2, ADRA2A, CXCL12, SIRT1, GRN, MEF2C, PTGS2, ESR2, MMP9, NTRK2, GLP1R, DYRK1A, CHRM1, IL1B, CHRNA7
